Source: Rummagene, which extracts columns of genes from supplementary tables. Genes are given as human symbols even where the study used another organism, and not in the table's order.

Genes (8): ASCC2, CANX, FN1, GAPDH, MMP3, RNF10, UBR5, WIPI1
Column: v1.xml-TABLE_1-Gene

Paper: PMC13812410
